Paper: PMC7366621
Gene lists read by software from the paper's tables and supplementary files (Rummagene). Names were converted to human gene symbols, whatever the organism studied; row order is not kept.

Column: 41598_2020_68794_MOESM2_ESM.xlsx-All_significant-Unnamed_0; 41598_2020_68794_MOESM2_ESM.xlsx-All_significant-Gene_Name
Caption: were sorted according to the expression of a Hb9::GFP reporter stably inserted in the AAV**S1**  Supplementary Information 2
Genes (323): ABCB1 ABHD11 ACLY ACO2 ACOT7 ACSL3 AIMP1 AKR1C2 ALDH2 ALDH4A1 ALG3 ANXA5 AP1G2 AP1M1 AP2A2 AP3S1 ARCN1 ARHGAP35 ARIH1 ARL3 ASAP1 ATAT1 ATP6V0A1 ATXN10 BAZ1B BLOC1S1 BLVRA BNIP3L CADM1 CAMK1D CANX CAPN2 CBFB CBR1 CCT2 CCT3 CCT4 CCT6A CCT8 CD47 CDK5 CFDP1 CHL1 CIRBP CKAP5 CLPB CMIP CMPK1 CNPY2 COG5 COMT COX5A CPNE1 CPNE3 CRABP1 CRMP1 CSK CTBP2 CTPS2 CTSA CTTN CUL4B CYB5R1 CYB5R4 CYFIP2 DARS1 DCTN1 DDX42 DESI1 DHCR24 DLAT DMWD DNAJC19 DNM1 DPH2 DPM1 DPYSL3 DTYMK DUSP23 DYNLT3 EBP ECH1 ECHS1 EDC3 EEF1B2 EEF1G EIF4G2 EIF5 EIF5B ELP2 EMC7 ENAH EPB41L3 EXOC4 EXOC7 EXOSC1 EZR FAF2 FARSA FARSB FASTKD2 FBXO2 FN3K FNBP1 FOCAD FOXRED1 FRMD4A FUBP1 GABARAPL2 GAN GCA GDI2 GIT1 GLB1 GLS GMFB GOLGA1 GOLT1B GPD1L GPSM1 GRSF1 GSR GSTZ1 GTF2A1 GTPBP3 HADH HADHA HDHD2 HEXIM1 HGS HNRNPA3 HNRNPDL HNRNPR HPRT1 HSD17B10 HSD17B4 HSPA1A HSPA1B HSPA1L HSPA4 IARS2 IDH2 IGF2BP3 ILK IMMT ISOC1 ISYNA1 JUND KDM1B KIF21A KIF5C KPNA6 KRT19 LAMTOR5 LBH LDLR LIMA1 LRRC59 LSM2 MACROD1 MAN2B1 MANBA MANEAL MDH1 ME2 MMUT MRPL21 MRPL45 MRPS21 MSI2 MSN MTCH2 MTMR9 MVB12B MVP NAPRT NCKIPSD NEDD4L NIPSNAP3A NIT2 NOL4L NOP58 NUDT3 NUP188 OCIAD2 OGDH OPA1 ORC5 OSCP1 OSTF1 PABPC4 PAFAH1B3 PAG1 PAPSS1 PARP4 PCBP4 PDHA1 PDHB PDP1 PEA15 PEBP1 PEG10 PFKP PGLS PGM2L1 PHIP PLCH1 PLD3 PNPO PNPT1 POLR1B POLR2D POR PPFIBP1 PPM1E PPP2CB PRDX3 PRDX5 PREP PRPH PSIP1 PSMD6 PTCD1 PTGR1 PTPN1 PYGB RABL3 RASA1 RBBP6 RDH11 RECQL4 RER1 RNASET2 RPL11 RPL28 RPS12 RPS19 RPS25 RPS5 RTN1 RUSC2 RWDD1 SAFB2 SARNP SART3 SCAMP1 SCD SCG2 SCP2 SCRN1 SDHA SDHB SEC23B SEC24C SEC62 SEC63 SEPTIN7 SERPINB9 SF3A1 SF3B4 SGTA SIRT3 SLC20A2 SLC25A22 SLC25A24 SLC30A5 SMAP1 SNF8 SNX18 SOD1 SPCS3 SPOCK1 SPRY4 SQLE SRGAP2 STRBP STX7 SUB1 SUN2 SUPT4H1 SV2A SYNE2 TACO1 TALDO1 TES THUMPD1 THYN1 TM9SF4 TMED5 TMEM120A TMEM41B TMEM65 TOP2B TPM1 TPP2 TPPP3 TPST2 TRAPPC4 TRIM11 TSLIG3B TSPAN13 TTYH3 TUFM U2SURP UBE2M UQCRH USP9X VAMP2 VARS1 VAT1L VCP VGF VIM VPS26B VPS28 WARS1 WDR26 WDR33 WDR44 WWC1 XPOT YARS1 ZNF618

Column: 41598_2020_68794_MOESM2_ESM.xlsx-All_significant-Gene_ID
Caption: were sorted according to the expression of a Hb9::GFP reporter stably inserted in the AAV**S1**  Supplementary Information 2
Genes (322): ABCB1 ABHD11 ACLY ACO2 ACOT7 ACSL3 AIMP1 AKR1C2 ALDH2 ALDH4A1 ALG3 ANXA5 AP1G2 AP1M1 AP2A2 AP3S1 ARCN1 ARHGAP35 ARIH1 ARL3 ASAP1 ATAT1 ATP6V0A1 ATXN10 BAZ1B BLVRA BNIP3L CADM1 CAMK1D CANX CAPN2 CBFB CBR1 CCT2 CCT3 CCT4 CCT6A CCT8 CD47 CDK5 CFDP1 CHL1 CIRBP CKAP5 CLPB CMIP CMPK1 CNPY2 COG5 COMT COX5A CPNE1 CPNE3 CRABP1 CRMP1 CSK CTBP2 CTPS2 CTSA CTTN CUL4B CYB5R1 CYB5R4 CYFIP2 DARS1 DCTN1 DDX42 DESI1 DHCR24 DLAT DMWD DNAJC19 DNM1 DPH2 DPM1 DPYSL3 DTYMK DUSP23 DYNLT3 EBP ECH1 ECHS1 EDC3 EEF1B2 EEF1G EIF4G2 EIF5 EIF5B ELP2 EMC7 ENAH EPB41L3 EXOC4 EXOC7 EXOSC1 EZR FAF2 FARSA FARSB FASTKD2 FBXO2 FN3K FNBP1 FOCAD FOXRED1 FRMD4A FUBP1 GABARAPL2 GAN GCA GDI2 GIT1 GLB1 GLS GMFB GOLGA1 GOLT1B GPD1L GPSM1 GRSF1 GSR GSTZ1 GTF2A1 GTPBP3 HADH HADHA HDHD2 HEXIM1 HGS HNRNPA3 HNRNPDL HNRNPR HPRT1 HSD17B10 HSD17B4 HSPA1A HSPA1B HSPA1L HSPA4 IARS2 IDH2 IGF2BP3 ILK IMMT ISOC1 ISYNA1 JUND KDM1B KIF21A KIF5C KPNA6 KRT19 LAMTOR5 LBH LDLR LIMA1 LRRC59 LSM2 MACROD1 MAN2B1 MANBA MANEAL MDH1 ME2 MMUT MRPL21 MRPL45 MRPS21 MSI2 MSN MTCH2 MTMR9 MVB12B MVP NAPRT NCKIPSD NEDD4L NIPSNAP3A NIT2 NOL4L NOP58 NUDT3 NUP188 OCIAD2 OGDH OPA1 ORC5 OSCP1 OSTF1 PABPC4 PAFAH1B3 PAG1 PAPSS1 PARP4 PCBP4 PDHA1 PDHB PDP1 PEA15 PEBP1 PEG10 PFKP PGLS PGM2L1 PHIP PLCH1 PLD3 PNPO PNPT1 POLR1B POLR2D POR PPFIBP1 PPM1E PPP2CB PRDX3 PRDX5 PREP PRPH PSIP1 PSMD6 PTCD1 PTGR1 PTPN1 PYGB RABL3 RASA1 RBBP6 RDH11 RECQL4 RER1 RNASET2 RPL11 RPL28 RPS12 RPS19 RPS25 RPS5 RTN1 RUSC2 RWDD1 SAFB2 SARNP SART3 SCAMP1 SCD SCG2 SCP2 SCRN1 SDHA SDHB SEC23B SEC24C SEC62 SEC63 SEPTIN7 SERPINB9 SF3A1 SF3B4 SGTA SIRT3 SLC20A2 SLC25A22 SLC25A24 SLC30A5 SMAP1 SNF8 SNX18 SOD1 SPCS3 SPOCK1 SPRY4 SQLE SRGAP2 STRBP STX7 SUB1 SUN2 SUPT4H1 SV2A SYNE2 TACO1 TALDO1 TES THUMPD1 THYN1 TM9SF4 TMED5 TMEM120A TMEM41B TMEM65 TOP2B TPM1 TPP2 TPPP3 TPST2 TRAPPC4 TRIM11 TSLIG3B TSPAN13 TTYH3 TUFM U2SURP UBE2M UQCRH USP9X VAMP2 VARS1 VAT1L VCP VGF VIM VPS26B VPS28 WARS1 WDR26 WDR33 WDR44 WWC1 XPOT YARS1 ZNF618

Column: 41598_2020_68794_MOESM2_ESM.xlsx-downregulated-Unnamed_0; 41598_2020_68794_MOESM2_ESM.xlsx-downregulated-Gene_ID; 41598_2020_68794_MOESM2_ESM.xlsx-downregulated-Gene_Name
Caption: were sorted according to the expression of a Hb9::GFP reporter stably inserted in the AAV**S1**  Supplementary Information 2
Genes (169): ABCB1 AIMP1 AKR1C2 ALG3 AP1G2 AP3S1 ARCN1 ARIH1 ATAT1 BNIP3L CADM1 CAPN2 CBFB CBR1 CCT2 CCT6A CD47 CDK5 CFDP1 CLPB CMIP CMPK1 COX5A CPNE3 CRMP1 CSK CTPS2 CTSA CTTN CYB5R4 DARS1 DDX42 DLAT DMWD DNAJC19 DPM1 DPYSL3 DTYMK DUSP23 DYNLT3 ECHS1 EEF1B2 EIF4G2 ELP2 ENAH EPB41L3 EXOC7 EXOSC1 FARSB FASTKD2 FN3K FOXRED1 FRMD4A FUBP1 GAN GDI2 GIT1 GLS GMFB GOLGA1 GPD1L GRSF1 GSR GSTZ1 HADH HADHA HDHD2 HEXIM1 HGS HNRNPA3 HSD17B4 HSPA1A HSPA1B HSPA4 IARS2 IDH2 ILK IMMT ISOC1 ISYNA1 KIF21A KIF5C KRT19 MACROD1 MDH1 MMUT MRPL21 MSN MTCH2 MVB12B MVP NAPRT NCKIPSD NEDD4L NIT2 NUDT3 OCIAD2 OPA1 OSCP1 OSTF1 PABPC4 PAFAH1B3 PARP4 PCBP4 PDHA1 PFKP PGLS PHIP PLCH1 PLD3 PNPO PNPT1 PPM1E PPP2CB PRDX5 PSMD6 PTCD1 PTPN1 RABL3 RBBP6 RDH11 RPL11 RPL28 RPS12 RPS19 RPS25 RPS5 RTN1 RWDD1 SAFB2 SART3 SCAMP1 SCP2 SEPTIN7 SGTA SLC25A22 SLC25A24 SLC30A5 SNF8 SNX18 SOD1 SRGAP2 STRBP STX7 SYNE2 TES THUMPD1 THYN1 TM9SF4 TMEM65 TOP2B TPP2 TPPP3 TPST2 TRIM11 TSLIG3B TSPAN13 UBE2M UQCRH VAMP2 VARS1 VCP VPS26B VPS28 WARS1 WDR33 WWC1 XPOT YARS1

Column: 41598_2020_68794_MOESM2_ESM.xlsx-upregulated-Unnamed_0
Caption: were sorted according to the expression of a Hb9::GFP reporter stably inserted in the AAV**S1**  Supplementary Information 2
Genes (152): ABHD11 ACLY ACO2 ACOT7 ACSL3 ALDH2 ALDH4A1 ANXA5 AP1M1 AP2A2 ARHGAP35 ARL3 ASAP1 ATP6V0A1 ATXN10 BAZ1B BLOC1S1 BLVRA CAMK1D CANX CCT3 CCT4 CCT8 CHL1 CIRBP CKAP5 CNPY2 COG5 COMT CPNE1 CRABP1 CTBP2 CUL4B CYB5R1 CYFIP2 DCTN1 DESI1 DHCR24 DNM1 DPH2 EBP ECH1 EDC3 EEF1G EIF5 EIF5B EMC7 EXOC4 EZR FAF2 FARSA FBXO2 FNBP1 FOCAD GABARAPL2 GCA GLB1 GOLT1B GPSM1 GTF2A1 GTPBP3 HNRNPDL HNRNPR HPRT1 HSD17B10 HSPA1L IGF2BP3 JUND KDM1B KPNA6 LAMTOR5 LBH LDLR LIMA1 LRRC59 LSM2 MAN2B1 MANBA ME2 MRPL45 MRPS21 MSI2 MTMR9 NIPSNAP3A NOL4L NOP58 NUP188 OGDH ORC5 PAG1 PAPSS1 PDHB PDP1 PEA15 PEBP1 PEG10 PGM2L1 POLR1B POLR2D POR PPFIBP1 PRDX3 PREP PRPH PSIP1 PTGR1 PYGB RASA1 RECQL4 RER1 RNASET2 RUSC2 SARNP SCD SCG2 SCRN1 SDHA SDHB SEC23B SEC24C SEC62 SEC63 SERPINB9 SF3A1 SF3B4 SIRT3 SLC20A2 SMAP1 SPCS3 SPOCK1 SPRY4 SUB1 SUN2 SUPT4H1 SV2A TACO1 TALDO1 TMED5 TMEM120A TMEM41B TPM1 TRAPPC4 TTYH3 TUFM U2SURP USP9X VAT1L VGF VIM WDR26 WDR44 ZNF618

Column: 41598_2020_68794_MOESM2_ESM.xlsx-upregulated-Gene_ID
Caption: were sorted according to the expression of a Hb9::GFP reporter stably inserted in the AAV**S1**  Supplementary Information 2
Genes (153): ABHD11 ACLY ACO2 ACOT7 ACSL3 ALDH2 ALDH4A1 ANXA5 AP1M1 AP2A2 ARHGAP35 ARL3 ASAP1 ATP6V0A1 ATXN10 BAZ1B BLVRA CAMK1D CANX CCT3 CCT4 CCT8 CHL1 CIRBP CKAP5 CNPY2 COG5 COMT CPNE1 CRABP1 CTBP2 CUL4B CYB5R1 CYFIP2 DCTN1 DESI1 DHCR24 DNM1 DPH2 EBP ECH1 EDC3 EEF1G EIF5 EIF5B EMC7 EXOC4 EZR FAF2 FARSA FBXO2 FNBP1 FOCAD GABARAPL2 GCA GLB1 GOLT1B GPSM1 GTF2A1 GTPBP3 HNRNPDL HNRNPR HPRT1 HSD17B10 HSPA1L IGF2BP3 JUND KDM1B KPNA6 LAMTOR5 LBH LDLR LIMA1 LRRC59 LSM2 MAN2B1 MANBA MANEAL ME2 MRPL45 MRPS21 MSI2 MTMR9 NIPSNAP3A NOL4L NOP58 NUP188 OGDH ORC5 PAG1 PAPSS1 PDHB PDP1 PEA15 PEBP1 PEG10 PGM2L1 POLR1B POLR2D POR PPFIBP1 PRDX3 PREP PRPH PSIP1 PTGR1 PYGB RASA1 RECQL4 RER1 RNASET2 RUSC2 SARNP SCD SCG2 SCRN1 SDHA SDHB SEC23B SEC24C SEC62 SEC63 SERPINB9 SF3A1 SF3B4 SIRT3 SLC20A2 SMAP1 SPCS3 SPOCK1 SPRY4 SQLE SUB1 SUN2 SUPT4H1 SV2A TACO1 TALDO1 TMED5 TMEM120A TMEM41B TPM1 TRAPPC4 TTYH3 TUFM U2SURP USP9X VAT1L VGF VIM WDR26 WDR44 ZNF618

Column: 41598_2020_68794_MOESM2_ESM.xlsx-upregulated-Gene_Name
Caption: were sorted according to the expression of a Hb9::GFP reporter stably inserted in the AAV**S1**  Supplementary Information 2
Genes (154): ABHD11 ACLY ACO2 ACOT7 ACSL3 ALDH2 ALDH4A1 ANXA5 AP1M1 AP2A2 ARHGAP35 ARL3 ASAP1 ATP6V0A1 ATXN10 BAZ1B BLOC1S1 BLVRA CAMK1D CANX CCT3 CCT4 CCT8 CHL1 CIRBP CKAP5 CNPY2 COG5 COMT CPNE1 CRABP1 CTBP2 CUL4B CYB5R1 CYFIP2 DCTN1 DESI1 DHCR24 DNM1 DPH2 EBP ECH1 EDC3 EEF1G EIF5 EIF5B EMC7 EXOC4 EZR FAF2 FARSA FBXO2 FNBP1 FOCAD GABARAPL2 GCA GLB1 GOLT1B GPSM1 GTF2A1 GTPBP3 HNRNPDL HNRNPR HPRT1 HSD17B10 HSPA1L IGF2BP3 JUND KDM1B KPNA6 LAMTOR5 LBH LDLR LIMA1 LRRC59 LSM2 MAN2B1 MANBA MANEAL ME2 MRPL45 MRPS21 MSI2 MTMR9 NIPSNAP3A NOL4L NOP58 NUP188 OGDH ORC5 PAG1 PAPSS1 PDHB PDP1 PEA15 PEBP1 PEG10 PGM2L1 POLR1B POLR2D POR PPFIBP1 PRDX3 PREP PRPH PSIP1 PTGR1 PYGB RASA1 RECQL4 RER1 RNASET2 RUSC2 SARNP SCD SCG2 SCRN1 SDHA SDHB SEC23B SEC24C SEC62 SEC63 SERPINB9 SF3A1 SF3B4 SIRT3 SLC20A2 SMAP1 SPCS3 SPOCK1 SPRY4 SQLE SUB1 SUN2 SUPT4H1 SV2A TACO1 TALDO1 TMED5 TMEM120A TMEM41B TPM1 TRAPPC4 TTYH3 TUFM U2SURP USP9X VAT1L VGF VIM WDR26 WDR44 ZNF618
